Gene lists read by software from the paper's tables and supplementary files (Rummagene). Names were converted to human gene symbols, whatever the organism studied; row order is not kept.

Genes (5): IGF2, IGF1, PTN, CXCL12, BDNF
Column: v1.xml-Table_2-Ligand

Paper: PMC2567869
